Paper: PMC3028493
Source: Rummagene, which extracts columns of genes from supplementary tables. Genes are given as human symbols even where the study used another organism, and not in the table's order.

Column: boe-2-1-185.nxml--Lens_Thorlabs_catalogue
Caption: beam path was the cylindrical zoom unit, which comprised five cylindrical lenses (C1-C5, see **Table 1**)  Cylindrical lenses of the zoom unitC1C2C3C4C5C6
Genes (5): C3, C5, C2, C4A, C6
